Paper: PMC5407609
Gene lists read by software from the paper's tables and supplementary files (Rummagene). Names were converted to human gene symbols, whatever the organism studied; row order is not kept.

Column: pone.0176500.s001.docx-0-Species
Caption: CD4+ T-cell-specific, leaving 85 interactions, which were used for reconstructing the Boolean network model (**S1 Table**)  CD4+ T-cell activation Boolean network model update equations.The table lists Boolean equations of protein activation used in the network model and simulations.(DOCX)  Click here for additional data file
Genes (69): ABL1, AKAP5, AKT1, BCL10, CABIN1, CALM1, CARD11, CBL, CD28, CD4, CHUK, CSK, DAG1, DLG1, FOS, FYN, GADD45A, GRAP2, GRB2, GSK3B, IKBKB, IKBKG, INPP5D, ITK, JUN, LAT, LCK, LCP2, MALT1, MAP2K1, MAP2K4, MAP2K7, MAP3K14, MAP3K4, MAP3K7, MAP3K8, MAPK1, MAPK14, MAPK9, NFKB1, NFKBIA, PAG1, PDPK1, PLCG1, PPP3CA, PRKCQ, PTEN, PTPN22, PTPRC, RAF1, RASA1, RASGRP1, RBCK1, RCAN1, RNF31, SHARPIN, SQSTM1, TAB1, TAB2, TAB3, TRAF6, TRB, UBE2N, UBE2V1, UNC119, USP2, VAV1, XYLT2, ZAP70
